Source: Rummagene, which extracts columns of genes from supplementary tables. Genes are given as human symbols even where the study used another organism, and not in the table's order.

Genes (75): ABCG1, ALOX5AP, ARHGAP9, ARHGEF19, BIRC2, CBY1, CCNB1, CCNG2, CDKL1, CFAP119, CHCHD2, CLSTN3, COQ8B, CPA3, DEGS1, DHCR24, DNASE1L3, DTNBP1, DUS2, DUSP7, EGLN3, ENOX2, FAM47E-STBD1, FUZ, GAN, GBP5, GPRC5B, GZMB, HILPDA, HLA-C, HLA-DQB1, HLA-DQB2, HSPA6, IGFLR1, IMMT, KIF20B, KIR2DL4, L3MBTL4, LDOC1, LGALS9B, LRRC32, MACROH2A2, MEF2C, MSC, MTHFSD, MTPAP, MTSS1, NOC4L, NUDT19, NUDT4, POMZP3, PRUNE2, QDPR, RAB38, RHOBTB3, RUVBL2, SARS2, SDK2, SERPINH1, SLC24A1, SLC25A20, SLC35E2B, SLC6A16, SPSB1, SYCE1L, TBX19, TFR2, TIGAR, TIMM22, TMC4, TPRA1, UBXN2A, VAV2, ZDHHC4, ZSCAN21
Column: viruses-17-01154.nxml-Table_1-Unnamed_0

Genes (14): ALG8, CSAD, EFCAB10, FBRS, FBXO4, IRF1, KATNB1, PEX11G, PLPP1, RECQL4, SLC24A1, SLC6A16, TFR2, TIGIT
Column: viruses-17-01154.nxml-Table_3-Gene_Symbol

Paper: PMC12474309
